Gene lists read by software from the paper's tables and supplementary files (Rummagene). Names were converted to human gene symbols, whatever the organism studied; row order is not kept.

Genes (494): GRAMD1C DIAPH2 ABCA1 ZNF789 NFYB SLC9A9 CENPN LRFN4 TVP23C DGLUCY GPCPD1 GLS MBOAT1 PRKCD FAM3A MYO15B BICD1 DHX32 KIF13A ANKRD36C MPZL3 ZFAND4 GTF2I SEPTIN5 TMEM62 ZNF717 ENTPD5 KCNAB2 NGLY1 SETDB1 TTC17 MRPS17 MUC1 REV3L IRF7 LONRF1 SLCO4A1 UBXN2B DHRS12 LPCAT2 DCAF17 RAP1A SEC31A CELF1 PRKCSH NT5C2 DLG5 MMP25 CARD11 BRWD1 QSER1 REPS2 SUV39H2 SLC25A51 MYO18A EXOC6 MBP RIC1 FYB1 FYN MTHFD1L VTA1 RBM25 PIAS4 CHRNA7 TRIM26 C22orf39 PCNX4 SLC25A30 CD47 UPP1 BCL6 MEF2A INCENP KLHL18 GTF2H2C SAMD4B KIFC3 F2R MAPK9 VRK3 CD72 MOK IKBKG DEF8 ATG7 ZNF84 BRD4 LZTS2 TRAPPC13 TRAPPC9 SLC35A3 KSR1 DCUN1D2 TBC1D5 BICDL1 UBE4B NBPF14 TRIM41 WDSUB1 ITFG2 TARS2 TRIM39 MFF AAK1 MCTP1 ERAP1 TPTEP2-CSNK1E ACSM3 FAM107B PTPRC HLCS AKNA TIFAB TRRAP CEP250 GALE ARHGEF3 PIKFYVE BAHCC1 SDCCAG8 ELMO1 APOBEC3B ILRUN ZNF487 UMAD1 KDM2A TASOR2 NOTCH2NLA PDE4A ARHGAP23 EGFL7 PARP14 ZMYM2 OCRL SUSD3 TRMT13 RFTN1 SQSTM1 LRIG2 BIN1 GNPTAB CALML4 NAA60 ZCCHC4 TET2 PDCD4 ABCA2 ANXA6 TEFM RNASEH2B RGL4 ABCD3 MAST3 FRY ZNG1E IDS HSDL2 ELMOD3 MTERF3 STK17B CTC1 ZNF273 WWOX RDX ABHD8 COQ8B AUTS2 STK4 NNT NUP210 CAMKK2 TRNT1 GYPB PIP4K2C USP6NL GPATCH2 DEPDC5 CHLSN NR2C2AP UGCG PYROXD1 DNAJC27 RPL36 SUPT6H ALG11 STX2 AP1G1 ARHGEF6 TAL1 NBPF12 SYNJ2 SLC18A2 APEX2 PSIP1 RASA4 CLIP4 VPS13A RPL17 POU2F1 CLASP2 PRKAR1B FAR2 TBL1XR1 MKNK1 NEU3 ZRANB3 ZNF429 HPS5 DOP1A EBP MMP24OS NBPF10 BIRC6 CARNMT1 ADD3 UMODL1 RSPRY1 COPB2 USP33 RAD50 ERAP2 GID4 DDHD1 GMPR2 UBE2K SLC17A5 SLC12A6 SMIM29 ATP2C1 BCAT1 NME6 MMS22L THAP5 MAP2K6 SENP6 MYO5A HROB THUMPD2 HNRNPL ZNF627 CCDC66 COASY REC8 TRMT11 MSANTD4 MRNIP NHLRC3 HOMER2 BICRA AMBRA1 AUH CHD3 GALNT7 MACF1 CSTF3 UBC DHRS1 KDM7A ATP6V0A2 TRIM14 SAXO6 ZDHHC16 EMC10 VLDLR TTC3 GTF2IRD2B MIGA1 TVP23C-CDRT4 RBM14 IL15RA TRA2A WDR27 MAP4K3 MACO1 GSAP MORN1 BTN3A1 ETV5 ULK4 URI1 SSH2 MAPK14 ARHGAP30 CIDEB CEACAM21 PTPRJ ZBED11 RAB31 AP2M1 APAF1 NPHP3 IMMT HMGB1 PARPBP TRIP11 NAF1 TOPORS CA5B SH2B2 ZNF266 DIDO1 EIF4G3 CYTH2 FMC1-LUC7L2 TLR1 MRTFB NCAPD3 VRK2 RGS19 DHX30 EIF4A3 HIP1 RASA3 ZNF160 PUM2 SLC38A9 NR2C2 NBPF9 PRKCE ZGRF1 NCOA6 HEATR3 PPP6R3 HIRA IFNAR2 DOCK7 MRPL33 COQ10A NDRG2 CERS6 NEDD9 SBF2 ANXA2 VCPKMT GPR35 PXK SLC44A1 ADAMTS10 FMR1 LYPLAL1 DENND5B CEP41 CACNB1 RRN3 LIPT1 CDC16 CFLAR RBPMS MFSD1 MXD3 RETREG2 MRS2 PWWP2B TUBE1 ZZZ3 ARAF ZNF350 RPL9 TMEM143 ELOVL6 MRPL55 PER1 NAA30 PEX1 ZNF141 CAPN3 UVSSA KLHDC10 EDEM3 MRPL43 IARS1 DENND4C TKT GCNT2 USP12 AP1B1 WDR37 ZCWPW1 TAOK2 EFNA4 CCDC18 EXD3 ZFYVE9 HDAC7 SFXN4 PIK3R2 GDPD5 MGAM TAGLN2 ASXL1 DNM1 DCTN6 SUDS3 ZNF675 MAFG NBPF26 EFCAB13 TBCEL ANKRD36 HP TNRC6C DHX40 ELF1 PPFIA4 GEN1 UBA3 METTL3 ATOSA PRR5 PPP1R12B TP53INP2 G3BP2 TYW5 IGF2BP2 RRAGB ZNF28 HK1 MPHOSPH9 SPTAN1 ZDHHC6 ADCY7 ARHGEF1 ANKRD36B RNF103 SYNJ1 TANK ACACA ZNF707 MSN NAP1L4 INSIG2 ZNF286A ALDH3A2 PPP1R3F PPARA ZNF385C AHI1 ATP8A1 ERV3-1 FBXW11 NAA25 STK16 ZBTB21 DMTN PPM1G SMIM24 ATP6V1A PSMD12 FIZ1 PPFIA1 RAPGEF2 HIVEP3 PICALM FBXL12 ZNF587 RALGAPA2 RGPD8 NDUFAF5 SLC68A1 RAP2A TFPI SEC14L1 MED12L LTBP3 TBL1X SLX1A LUC7L2 BECN1 TRANK1 DOCK5 MTMR1 RAB22A OXCT1 PYROXD2 ZNF567 PIGB RBM10 ANKRD28 RNPC3 ALKBH6 STAU2 NLRP1 FBXO8 ZNF467 PRKX DAPK1 ADAM28 GASK1B RGPD4 VPS8 ALCAM WDR45B MTERF4
Column: 41467_2022_35369_MOESM8_ESM.xlsx-Cluster_4-Gene
Caption: discovery. First we applied CHESSBOARD to a joint dataset (samples = 1089, LSV = 296**5)**  Supplementary Data 5

Genes (1480): ZNF660 ZNF611 LANCL1 ESAM TNKS2 CRACR2B ZNF442 MOSPD2 AGFG1 SMAP2 ZNF333 POLG2 CASP9 CLK3 ATOSA EFCAB11 PGBD1 PECAM1 CCDC138 SECISBP2 C5AR2 TNS1 FAM111A CEPT1 POMT1 RBPJ IFI44L PABIR3 PLA2G6 TNRC6A BCORL1 NME6 PLD1 NAA20 YWHAH SPECC1 SYNJ2BP-COX16 TCERG1 FNTB PRAG1 SNX13 FBXO30 USP13 ITSN1 RGS18 SLC67A2 GLB1 ZCCHC10 ARMC2 KIF21B USP9Y HGF TLE4 PCNX2 TRMT10B PRPF40A ZNF419 WASHC5 USP10 PLEKHA5 ATP7A EXTL3 NAP1L4 GTF2I SUPT20H TSPOAP1 B9D2 VPS16 DENND4C VPS13D GOLT1B GOLGA8A CD55 CYSTM1 KRCC1 IQSEC1 PPAT CLEC4E LARP4B HDC RBM5 PDE8A FAM177A1 MPHOSPH6 RPP30 POLE2 DPP8 MLKL SIGLEC12 NAA30 KCTD9 OCIAD2 FOXK2 WDR89 YTHDC1 XPNPEP3 SEC22C DNAJC13 BRCA1 RELT GAPT GAB1 SLC35D1 ZNF75D NFS1 RRP8 SP100 SELENOI EPC1 MBTPS1 UBA6 HOOK2 HERC1 NECTIN1 APOBEC3B FCF1 UTP18 PBRM1 TBL1XR1 LCLAT1 SLC20A2 ABO CEP152 ITSN2 GPAT3 CNTROB THAP6 NBPF8 UBE2Q2 TAF5 LRRFIP1 BLK ATP2B1 UNC45A ANKRD10 RAB11FIP3 BUB1B ENTPD4 SGK3 USP35 PUS10 MVK ARFGAP1 KANK2 TMEM63A CPEB2 DPY19L4 ATP13A3 HIRA PPP1R37 NKTR ETV6 SIMC1 UMPS ANKRD33B ASNS TSNARE1 GALK2 TRIM26 ANKRD17 NEK7 TBC1D5 ZNF664 ACSL3 CREM MPV17 MNAT1 CCNL2 WDSUB1 MYO5C LAMTOR3 RNF144B HMGCR TTC9C IKZF1 TSGA10 EGLN2 ZDHHC6 HELLS RPL6 POLR1H TSPAN7 SRPK2 SYNJ1 UNKL IARS1 PPME1 FLVCR1 RECK MACF1 DIABLO CLIP1 SELENOS USP37 BBC3 MCM9 CYTH1 AKAP9 MTERF1 VLDLR DPY19L1 MAST2 GALNT7 ELF2 LRRC27 TIAL1 CHUK ADIPOR2 HNRNPH1 WASHC1 DHX32 USP42 PIP5K1A TMEM216 CD300A NABP1 MAST3 PSKH1 SYNRG MEST ZNF260 BAZ1B LEMD3 MTRES1 ATG2B ZNF234 CPM GUCY1B1 APOL3 WDR37 RABL3 ETV3 BROX ZNF250 TOR1AIP1 MEF2A MIA3 CNOT1 GALNT3 ADAM17 PEX14 STRN3 BCAP29 EIF5 ANKS1A NKIRAS1 KMT5B ABHD2 RHCE DHRS9 CCP110 RERE TM2D2 TXLNG ZZZ3 METTL15 PIKFYVE RPS6KA2 ESS2 DCPH1 RANBP2 NEK3 TULP3 COPB2 RAB5B ARB2A BAZ2A LARS2 ARFGEF2 FRMD3 TSEN54 CYP2S1 MTMR10 SEC16A CENPE C11orf24 ARID2 MX1 SIRAL2 VPS33B MANBAL ACTR8 TRMT61B PPP1R3B DNAAF2 ZNF263 SPTLC1 TCAF1 RNF8 ETFDH CFAP210 BTBD7 CPLANE2 RETREG1 REV3L ADIPOR1 PPP2R5C SGMS2 CASK PPP1R16B CALHM2 PINX1 KDM4C FRS2 ZCCHC4 XXYLT1 FAM20B POU2F1 KIF13B TTC24 ZNF808 SNX16 MVD POMK MIGA1 BRAF GBF1 TLN1 KLHL2 OSBPL8 PRMT3 PHF20 ATAD2 ATAD2B ARHGEF40 NAA25 MSR1 TBC1D31 PICALM PATL1 CYP2R1 PTPN9 MRS2 TOP1 TC2N SRSF10 WDCP SUPT6H THUMPD2 CSF2RB DENND10 TNPO2 OSBPL9 P2RY14 DPH7 SEPTIN11 KDM1A PCM1 NEDD1 UBN1 ZSCAN2 CCDC66 NDUFB2 KIF27 TBL1X CD22 IPO11 ATR GCH1 AGPAT3 PLSCR1 NBPF9 BLTP1 STK38L ERCC6L2 SLC43A2 SETD5 SLC22A4 ASPH PIWIL4 MDN1 PIAS2 PPM1K KDM5D TFDP1 SCAPER BANF1 GORAB SNX20 IFT88 NOL4L NR2C2AP CTDP1 CTSL RASGRP1 FBXO38 IQCE PFKFB3 DENND6A FANCI SPSB2 SACM1L CCDC82 ANGEL2 TMEM53 NET1 REXO2 NPHP4 MAPK12 TTC21B TMEM39A RPTOR UTY BRMS1L ARPP19 SBF2 RASA2 RHBDD1 C1orf159 SNURF TTI1 C22orf39 AHNAK KMT2A NRF1 ZSCAN25 TMEM273 ZCCHC8 XRCC4 HCFC1 FBXO8 HLA-DQB1 ZNF25 ZNF70 ZFYVE16 MOB1B ADD2 ZNF69 TMTC3 ZNF584 GRK6 IRF9 SMARCAD1 EHMT1 DOCK1 POC5 RGPD3 GLMN GPCPD1 VAMP4 JMJD1C ZNF85 PDE3B TMCC2 PANK4 ARHGAP19 PHF7 MEAF6 CRACD DEPDC7 TMEM165 KIF1B DDX50 TMEM9B PPP4R3B MBNL1 MDC1 TMX3 TSPAN5 RNF145 APAF1 CAST NICOL1 CTCF STON2 ZNF91 RXRB MTOR SLC36A1 FANCM NCAPD3 CDK19 GFM2 HERC3 SON CDK13 NRG4 TBC1D22B ARCN1 FAM120AOS DENND2D COA1 SENP1 SRSF4 AKNA TNRC6C KDM7A CHTOP CLASP1 ZSCAN30 TRRAP ANKRD13C ZNF486 PCIF1 PDCD4 MOSPD1 HMGCS1 FBXO46 EXOSC3 MRPS17 CLEC7A WDR77 ANKRD36C CARMIL2 PTPN11 SLC39A6 BANP IPCEF1 ZNF638 SFPQ DRAM2 IL15RA USP33 CEACAM21 RRM2B TARS2 MTMR1 CNTRL SMIM11 TRMT44 NBPF26 PSMD5 TP53INP2 DDX60L PDE4D DNM1L TFDP2 DOP1B NAT1 ZNF266 BLOC1S6 PALLD RGS3 ANKRD12 PIAS4 U2AF1 TMEM234 DMXL1 PAPOLG MAP4K5 RBM10 PIAS1 DESI2 ALDH3A2 CCR7 USP53 UHRF2 FRYL FLVCR2 TASOR2 ZC3H12D ZBTB49 DTWD2 SYK AGO3 RAP1GAP2 SENP7 PGAP2 PPP1CB SEC14L1 UBE2V1 ZNF875 DCAF6 TRAPPC11 NBEAL1 ZNF714 WDR83 ZNF253 PPRC1 TBCE MAP2K4 S100PBP KIAA0232 ARID4B SMN2 LRFN4 NR2C1 POLR3G PID1 SCAI HELB ZNF141 MMS22L MED23 M6PR COQ10A HMBS ZSWIM8 ZNF761 ZNF10 ATP11A NDFIP1 CHD8 PHTF1 CHD1 LYAR RAB10 SSR1 SUZ12 DCAF1 TUBGCP6 SHLD1 PPIL2 DHX40 PRRC2A EWSR1 ULK3 MLLT3 MMP24OS TIPE1 PARG USP38 HDAC8 TROAP ROBO3 ABCA1 CTR9 GALNT2 CRLF2 FNBP1L ARHGAP11B USP24 GALNT11 ULK4 SLC71A2 C2CD2 UTRN ARHGEF11 TNRC6B RTN4 MFSD6 ATF7IP SHCBP1 HNRNPH3 HELZ SLC3A2 C1orf52 TRPM7 PTPRC PPHLN1 PCF11 PLEK CLEC2D INPP1 GK NIPBL UBE3A IFRD1 ARHGEF3 THOC1 NFKB2 PIP5K1B UBXN8 UHRF1 ICOSLG MZB1 YEATS2 ZNF211 MARS1 RNF111 N4BP1 TUBD1 CCM2 LPAR2 LEF1 MSL3 DUS4L SH2B2 TCEAL9 SNX4 ERMAP VEZT IL4R TYW5 ZGRF1 MBOAT2 NIPAL3 FGD4 CHORDC1 FBXO21 ACAD8 BUD13 ADCY7 STX7 SRP19 NEMP1 PPWD1 ATG7 HDAC9 MAT2B BEX4 RSBN1L AGER CTH HP DGLUCY PARP12 GGT1 BTBD10 ZNF331 MRPL43 L2HGDH TLR6 CUL3 ARL15 RNF146 TMLHE FIG4 TK2 TMEM41A NOTCH2 ELMO1 ITGAV TTL ANKRD36 KANSL3 ATRIP TAF2 ESYT2 ZKSCAN5 PAK4 ZCCHC17 SP110 STAMBPL1 TRIP12 SLCO4C1 NFIX CDK4 BRD1 MAP3K4 MYO15B AFF2 TNNT3 INTS13 RANBP3 ETNK1 NRIP3 RUBCN SNX27 SLC20A1 LMAN2L GEMIN7 RNF19A ZNF780A DICER1 FOCAD MAP3K1 RAD51 SNX19 GPATCH11 ZEB1 NKAPD1 KIN SLC6A6 TAMM41 PPARGC1B SCAF1 MAP3K7CL PALS1 DEPDC5 DHX35 ATP11B ALKBH1 VPS54 SOS2 PDK1 MON1B ADRM1 KCTD18 RIPOR1 SEMA7A ERAP2 TMEM260 UBR5 PIP4K2C RUBCNL KIF16B MBOAT1 KPNA5 DNAJC16 TSC1 B4GALT6 ZNF577 LBR RASGRP3 IL18R1 PLCXD1 DDX52 LIN9 MTCP1 FMR1 ZNF783 EPG5 HPS5 NPIPB2 FCER2 SMCHD1 CSF1 RPS10-NUDT3 ST3GAL6 LRRC25 GCLM ZNF254 TBCEL ZNF582 C8orf76 CENPC AQR HMGXB4 PTPN2 SESN1 POLDIP3 SAR1A ZNF518B SORL1 ZNF821 NPTN PAAF1 ATAT1 DDX3Y TUT4 MGME1 VPS13B SLC25A44 FBXO32 PAG1 ZBTB40 MAPK14 CREBBP FRMD4B ARPC5 MAGED1 NUP98 BRCA2 ZSCAN21 STXBP5 MAPKAPK5 KLF7 BBX SLCO4A1 SLC35A3 PHC2 GANC ZNF514 UBOX5 TMEM33 APH1B MAP2K7 RABGGTB ADORA2B CASP2 TNFRSF10B ORAI2 TEDC1 LONP2 INPP4B H2BC5 NEURL4 TDRD7 C12orf43 APEX2 ALG10 NUP58 TIAM2 PDS5A LATS1 MAD1L1 TBC1D1 IFI30 NCAPG2 ZNF605 OAS1 PKD1 IL17RA TXK CHD6 CYRIB PARP11 SASS6 MPPE1 CEP250 TNRC18 SCAP RBM4B WRN ANAPC7 PI4KB ATP2C1 SIPA1L1 ANKRD54 GRK3 ANKRD50 DENND3 ANAPC1 DBF4 TRANK1 TPGS2 ECT2 VPS13C PEX11B UBE4B TXNRD2 N4BP2L1 TMOD2 PRDM10 ZNF124 IVNS1ABP PARP2 HPS4 TP53BP1 FASTKD4 IFNAR2-IL10RB ATXN7L1 CUL5 ADGRL1 GAPVD1 ATXN7L2 PRPSAP2 SLC12A6 ANKRD44 SPAG9 ANKDD1A NCOA5 TAL1 PABIR2 ABCD4 ZNF329 MAP3K14 MLX RDH11 KMT2E SULT1B1 PYROXD2 THRAP3 SLC16A7 B4GALT4 GBP4 CYB5R4 RNF38 DCUN1D2 CALU PDCD6IP SDF2 ELL2 NCOR2 STXBP4 CDK2AP1 MYH10 GBP3 TTC8 FNDC3A DIDO1 LTAP1 OPA1 NIPSNAP3B FARP2 CIAO3 TRAK1 TVP23C PANK1 SEPHS1 RNF34 ELOVL5 RASSF2 POM121 PRKAR1B TUT7 ACAD11 CLDND1 KDM6B BPTF IL33R TMEM25 VPS8 DCAF16 LIN54 PCNX1 HECTD3 MECP2 SAP30L CLCN3 IFNAR2 PTPRA EPB41L3 SPDL1 EDEM1 SH2D3C ATL2 PRDM2 ZNF451 ELAC1 HPGD BCS1L SIPA1L3 E2F8 BAZ2B HEATR3 EIF2AK3 GRB10 PIGG PRC1 EHMT2 KMT5A TYW1 IBTK TMOD1 CD6 PHACTR4 MPP7 ABL2 LDLRAD4 GHRL AK5 SLC37A3 DST S100A16 TRIM14 CNOT6 NDUFAF6 SIN3B WDFY3 H2BC11 FHL1 SGMS1 SLC44A1 ABHD11 ZFAND4 LETM1 FBXW11 PAFAH2 KCTD20 HOXB3 AKAP13 NECAP2 PXK PLAGL1 SIK3 DHX57 CTBS THAP3 OSCAR LMBR1L DCUN1D4 MOSMO ARHGEF10L TCF25 POLR3F MICALL2 RPRD1B MBNL2 SH3TC1 EIF4G1 TMEM51 PPM1A MYEF2 APBA2 PTPRS HSPBAP1 PCMTD1 RC3H1 PLEC POMGNT2 NEMF CD47 TMCC3 DHX36 AGPAT5 BTN3A1 DOT1L CHLSN G3BP2 COPS8 ARHGEF18 BRWD1 PADI4 ADARB1 CPNE8 C2CD5 HYCC1 PRKACB ZNF804A ACSL1 PTBP2 AMPD2 TRMO MACO1 DPY19L3 CDK14 RNF213 FTCDNL1 LDLR JADE3 MAPK8 FKBP5 IRF4 GNE UBP1 FZD6 SEC31A RIC1 ANGPT1 ZMYM2 ZBTB9 ARHGAP23 NAGK THAP2 BACH1 FTO CLIP4 FAM13B SENP2 CARNMT1 RNGTT SHC1 MED17 ERLIN1 SLF1 EDRF1 SLC71A1 TMEM161B SEC24C BACH2 SFMBT1 FAM135A HIP1 ZNF202 AKAP7 SOAT1 DOCK10 EEIG1 SENP5 EFCAB13 CDC27 RALGAPA2 NOL10 ARHGAP25 NLRP3 USP15 SREK1 FUBP1 TAF4B TUT1 GRK5 ALG6 RAB2B UBE3B PAQR3 CD83 BORA SLC2A9 BRWD3 NUP155 PDCD10 MLLT10 RAD51AP1 CHST15 EXOC2 MICA GPR137B POLQ ZNF680 SMARCA2 LCK CSPP1 NFRKB TMEM38B MELK DNASE1L1 SP140 MEGF9 SLC25A12 FAM221A GFM1 SPIN2B CTC1 TMC6 TRIM33 TRMT1L CCDC88C MAPK7 KCTD1 HMGB1 CSGALNACT1 FNIP1 PREPL GPRC5C NSDHL TRDMT1 KLHL8 ACACA ATP10D ARHGAP31 PPP1R7 CNOT11 RFWD3 C2orf92 SAT2 SKP2 TENT4A NUB1 SANBR ABLIM1 ZC3H18 HK2 ASCC1 DNAJC1 MTIF3 TBC1D13 DENND5B SLC9B2 SLC4A7 LTB4R ITPKB ANXA2 CAMKMT SUSD1 NCBP1 MAP7 OBI1 RAB27B EPS15 ZNF142 WDR47 RPL21 GMCL1 GSAP CHD2 MOB3B TBC1D24 UPP1 DENND1A CENPO DOCK7 CFAP44 BECN1 UPRT UBXN2B ERGIC1 SMG1 TLK1 CCNG1 ALOX12 APC L3HYPDH CASP8 IRAG2 OSBPL3 MFSD1 HDAC4 GGCX NDUFAF7 SSH2 DOP1A MON1A PIK3R4 DHX16 MTMR4 USP30 NF1 ARID5B FAS ARL1 GAS6 RWDD3 LIG4 SDAD1 ABCG1 SYTL3 ZNF684 USP20 ZNF566 RPGR ZNF107 TOMM40L CEP83 TPP2 HUWE1 CLK4 EZH2 PPARD ATP9B CNOT9 WWC3 COL24A1 SAMD9L SAP130 SLMAP ZNF786 LRIG2 ALPK1 EFR3A SLC30A5 ABCA5 ANKS3 SMARCA5 KCNQ5 ZNF212 ZNF776 INPP5F DOCK2 TNIP2 PPP3CA LILRA5 RBL1 CRIM1 FBXW7 KDM2A SIRPB1 ZNF765 SLC33A1 MX2 POLK RBIS HRH2 CLEC3B CD46 GPATCH2L BID SCAF11 CYP20A1 TRIM39 HNMT ST8SIA4 PRUNE1 SLC9A6 PLA2G4A KIFBP ATP8A1 PPP2R2D UNK MTF2 SLC35A1 MFSD8 PCSK7 NPIPB4 NGLY1 SWT1 ECHDC3 AMBRA1 SLC24A1 GALE LRRC40 MAP3K3 PYM1 BIRC6 FKBP14 DNAH1 TRPS1 GTPBP10 DEPTOR PDLIM5 ZNF595 STT3A ZFYVE26 STAU1 TEC PTGES3L-AARSD1 ERCC6 XPO7 ZNF616 CCDC13 SYNE1 PHF20L1 NRDE2 SETD4 PFAS POLB MANBA CMSS1 WIPF1 FYB1 SMN1 NBN CDPF1 POFUT3 NDUFAF5 TOGARAM1 YARS2 SH3YL1 ST7L ZNF678 TBCK TMEM181 ARID3A TAF11 ZBTB8A KIF20A ARFIP1 TCTN3 ADAM9 SPNS1 DHX34 SAMSN1 FBXL4 LPP MINDY3 RIPK1 SLC22A15 FXYD6 MTSS1 CDK11A MCTP1 NMNAT1 KLC1 DDX59 ZNG1A SFMBT2 MELTF NT5C2 SLX4IP SLC9A1 CCNDBP1 RBM48 MCTP2 CRBN CASP10 PER1 BCL2L13 C2orf42 MIB1 PRXL2C AK6 CLN5 TDP1 FASTKD1 ADNP2 ITGA5 ZNRF1 CFAP45 ABHD17C GCN1 NIN COG3 TFPT DNAJA1 NOL11 ILF3 COX7A2L ATP6V0A2 EIF4H TNIK MTERF3 TINF2 SMPDL3A BMAL1 NEDD9 RIF1 DIP2A WDFY4 VAMP1 SCLT1 MITF SLC35F5 HNRNPA3 ZNF174 INPP5A ADAT2 AVPI1 FAM161B CEMIP2 G2E3 EMSY SPG11 YDJC KNTC1 DDX47 AKT3 VPS37B CRTC2 TENT4B THOC2 SEPSECS CUL4A TMEM131 RAB3GAP2 FXR2 SLC25A24 POLR1B TBP GRAMD2B
Column: 41467_2022_35369_MOESM8_ESM.xlsx-Background_4-Gene
Caption: discovery. First we applied CHESSBOARD to a joint dataset (samples = 1089, LSV = 296**5)**  Supplementary Data 5

Genes (116): ZNF611 ADARB1 DOCK1 PTPRC TOR1AIP1 LEMD3 COX7A2L TBC1D31 OAS1 AK5 XRCC4 TMEM234 CLEC3B HDAC4 SEC14L1 MTCP1 REV3L NBPF8 TXK ZNF69 ANKDD1A TSPAN7 FAM120AOS WDCP GAB1 MX2 SIMC1 AVPI1 ARHGEF10L NRG4 TMEM216 CRACR2B SIRPB1 NBPF26 ZSCAN21 CFAP44 SLC44A1 KDM5D SFPQ S100A16 C2orf92 DGLUCY PARP2 ZNF765 ITSN1 C5AR2 MELTF HOXB3 TBCEL GOLGA8A LPP TAL1 DDX59 DENND3 ARMC2 MNAT1 PBRM1 IRF4 CLEC4E ZKSCAN5 CAST PYROXD2 SLC22A15 CD55 ALDH3A2 TPGS2 GAS6 CHLSN ZNF254 TNNT3 PALLD MLLT3 GBP3 IFI44L FTO POLR3G CCDC13 DDX60L IQSEC1 RPS6KA2 NDUFAF5 ULK4 TMEM260 CEACAM21 RHCE ABO TSGA10 ZNF875 MAP7 PPP2R5C SYNJ2BP-COX16 MEST HNMT FHL1 MYO15B ARPC5 SIGLEC12 PLEK STON2 PTGES3L-AARSD1 GGT1 HIP1 ILF3 ZNF783 WDR37 TBC1D5 MRPL43 NDUFAF6 ZNF582 ULK3 PDCD6IP IRAG2 DRAM2 FTCDNL1 ALOX12 FCER2
Column: 41467_2022_35369_MOESM8_ESM.xlsx-Consensus_Background-Gene
Caption: discovery. First we applied CHESSBOARD to a joint dataset (samples = 1089, LSV = 296**5)**  Supplementary Data 5

Genes (1815): CUL4A MAD1L1 NOL4L ZNF286A ZCWPW1 CLASP1 PCF11 ABHD17C CARMIL2 SETDB1 WDR89 LARP4B CYP20A1 RBM25 TFDP2 MVK UBXN2B DCAF1 SLC37A3 REXO2 RNF8 PEX14 HMGCR S100PBP JMJD1C BID KIF13B NAF1 TNFRSF10B NCOR2 CSGALNACT1 ANKRD36B ZNG1E DNAAF2 VTA1 ACAD8 PDE3B NIPAL3 PYROXD1 MAP2K6 IKBKG CUL5 PAPOLG UBE3B TSEN54 MAP3K1 ARHGEF40 DHX16 IDS BTBD10 SNX16 ZNF174 MED12L TNRC6C LTBP3 LETM1 RAB2B IL17RA MORN1 GCN1 TASOR2 RIPK1 MAP4K5 DEPDC7 KLHL2 DOCK5 XPO7 NRDE2 USP20 DIAPH2 TP53INP2 FBXW11 GRB10 FBXO30 SLC71A2 ALOX12 TLR6 PABIR2 PDE8A NAGK ZSCAN2 PTGES3L-AARSD1 PPIL2 WDCP TAF5 FIG4 TC2N TRMT44 APC POLR1H OSBPL8 UBN1 PPARD ZSCAN25 TBP FRY SRPK2 STX7 TMEM63A CA5B FASTKD4 MSR1 SLC4A7 LDLR SUSD1 ICOSLG ARHGAP31 TMEM165 DHX32 KIAA0232 PEX1 UBXN8 CAMKK2 TAMM41 PRPSAP2 SNURF TUBE1 ERCC6L2 TRIM26 AKAP13 SCAF11 ZNF611 BICDL1 THAP3 FKBP14 ZNF250 MMP24OS SLC71A1 SFMBT1 DHX30 TMC6 WDFY4 METTL15 CALU ATR POLQ SUZ12 ANKRD17 HNRNPH1 LPAR2 ITSN2 FHL1 SUV39H2 IQSEC1 CFAP45 ECHDC3 ERLIN1 PCNX4 NSDHL DNAJC1 ABCA2 SFMBT2 NKAPD1 GOLGA8A RGS3 GAPVD1 SAR1A THOC1 TOPORS ZNF331 PFAS WASHC5 DENND10 LANCL1 CYRIB CCDC18 NBPF26 CYB5R4 XXYLT1 PRKX ZDHHC16 SIN3B ZCCHC8 EEIG1 TMCC3 SDCCAG8 CACNB1 SELENOS SUSD3 ARMC2 DOCK1 ZNF467 HK1 CUL3 COPB2 UBE2K LCK CEMIP2 TEFM MELK ERGIC1 POMGNT2 KDM1A MEF2A TAGLN2 SYK ZNF605 RIC1 ZSCAN21 GLS EPB41L3 WDFY3 KMT5A ADAM9 ZNF142 POC5 SP110 YARS2 RBM5 SHLD1 WDSUB1 WDR47 MAP3K14 ZNF786 CLEC2D NFKB2 NEDD1 JADE3 POMT1 KCTD1 TDRD7 PPP2R2D POLDIP3 GEMIN7 DUS4L ADGRL1 PPFIA4 RANBP2 AAK1 ATP2B1 BUD13 ZNF584 ZNF638 TMEM39A MACO1 NBPF10 WDR27 CCDC88C ELOVL5 HERC3 YDJC CD6 KSR1 ABCG1 SRP19 RAD51 MFSD1 AKT3 KLHDC10 ATG2B EBP AHNAK EWSR1 DCAF16 USP12 TRIM33 ZNF350 NDUFAF6 RALGAPA2 PPP6R3 POMK DPY19L1 ANAPC1 GBP4 CAPN3 MCTP2 DCPH1 FNIP1 TCF25 HIVEP3 TRANK1 DENND1A KDM2A PPWD1 LBR PARP14 BICRA PPFIA1 RNF19A TUT7 LDLRAD4 NEU3 TTC9C USP53 DLG5 IRF4 MTERF3 SH3YL1 KDM4C MPPE1 CSTF3 ATP6V0A2 TAF11 SETD5 MLLT3 DTWD2 MON1B LATS1 GALE ZNF266 TNRC6A SLC35F5 KIF1B BACH1 RPRD1B RAB11FIP3 ZNF211 FBXO38 ZNF678 ELF1 EFCAB11 NPHP3 POLB ZNF707 SLC16A7 ZNF789 SIMC1 ZNF518B TRRAP ZNF761 CD300A NCOA5 HOXB3 WRN PCM1 CHD3 UGCG USP35 HOMER2 SLC22A4 MYEF2 OCRL ACSM3 AKAP7 PSMD12 BCL2L13 CLEC7A SH2B2 PREPL CRBN TMEM9B RETREG1 DPP8 TMEM33 GID4 MANBAL UTY TRNT1 KIN PTPRA CNOT6 EXOSC3 LTB4R ARHGAP11B SMARCA2 EPS15 BRAF CD83 ZNF85 TNPO2 ARHGAP30 RNGTT COPS8 KIF13A CPEB2 C2orf92 SMPDL3A PRKCE FRMD4B TP53BP1 RPL21 CCR7 ULK4 KMT5B APH1B USP37 SRSF10 SCAI PALS1 SMARCA5 RHCE ENTPD5 RASA2 OCIAD2 LPCAT2 PLCXD1 FARP2 FANCI ERMAP SLX1A HNRNPA3 PHTF1 IL18R1 OSBPL9 SMIM11 TRAK1 CCDC66 NBPF14 UTRN FAS EXOC6 ARID5B BPTF ALPK1 CD72 G3BP2 PRKAR1B UBE2V1 TMTC3 CLDND1 CENPO USP13 TRPS1 SAP30L CCP110 CRACR2B NBPF9 SEC31A LTAP1 NAA20 RGS19 STAMBPL1 CLIP1 TUBGCP6 PPP3CA ANKRD12 TROAP ILF3 PIP5K1B MDC1 SCAP TIFAB DENND3 N4BP2L1 PARP2 PARP11 EXD3 AGO3 MIA3 COQ8B CCNG1 RDH11 PLAGL1 HPS4 MAT2B SP100 SLC25A24 MBNL2 SYNJ2 NECAP2 TFDP1 YTHDC1 SLC22A15 ALDH3A2 ARHGEF1 COG3 SLC20A2 PYROXD2 PRKCD DDHD1 SAMD4B GCNT2 EGLN2 EFR3A TSPOAP1 ADD3 RETREG2 TRAPPC13 CHD6 VPS13C ADD2 ETNK1 ZNF577 DDX60L IKZF1 TTC24 STXBP5 ZNF260 HDC VPS54 ADORA2B SWT1 IVNS1ABP IL33R PPARA TYW1 ABCD4 HRH2 CNTROB THUMPD2 RFWD3 NEDD9 KPNA5 BBC3 LRIG2 CEP41 CDK14 CEP250 PDCD6IP SLC44A1 VEZT ZNF419 BIN1 SGMS1 PLSCR1 DAPK1 PIGG TPGS2 MAP2K4 KDM6B HROB THAP5 ZNF567 TRDMT1 MAP4K3 NFRKB C8orf76 SIPA1L1 DDX3Y TTC8 PARPBP PPP4R3B TBC1D22B UPRT ALG6 PPP1R3B LIG4 SYNE1 RRN3 DRAM2 CYP2R1 ABHD11 DBF4 NRG4 ASNS TPTEP2-CSNK1E GNE TMOD2 FAM177A1 KANSL3 LYAR CSPP1 AUTS2 PTPN11 VRK2 LIN9 KMT2E ABHD8 ABO APAF1 DNAH1 ATG7 THAP6 NIN PRR5 GLB1 OSBPL3 TEDC1 CEP83 BEX4 RC3H1 MFF NOTCH2 ATRIP AKAP9 NRIP3 MRPL43 MCTP1 PTPN2 L2HGDH MON1A DHX35 EMSY LZTS2 MTHFD1L TMEM41A BTBD7 URI1 MRS2 ZNF91 PDE4A EIF4H PECAM1 CASP2 RPTOR ARHGEF10L PAK4 TNNT3 TCAF1 VAMP1 ANKDD1A HGF LRRFIP1 HSDL2 RNF145 MITF GPR137B SLC9B2 LCLAT1 BCAT1 CNTRL PPP1R37 PTPN9 ZBTB21 NFS1 ZNF273 SEC14L1 MOSPD2 NR2C2AP ITPKB FBXO32 RPS10-NUDT3 GGT1 ZFAND4 CNOT9 ITSN1 NET1 PLA2G4A TMLHE RNPC3 SPG11 PDCD10 AGPAT5 TUBD1 DEPTOR HELZ NDUFAF7 FAM3A MTMR1 DHRS12 C11orf24 GORAB INSIG2 RSPRY1 RPL9 ZNF821 PIK3R4 STXBP4 SLC35D1 ACAD11 LILRA5 ELAC1 IL4R PHF20L1 TSPAN7 ATP10D VPS33B ZNF28 SPECC1 MAST2 PALLD MOB3B SCAF1 ZBTB8A ANKRD36C HDAC9 MFSD6 VPS13D THAP2 RASA3 ZNF717 CHTOP SLCO4C1 LEMD3 NECTIN1 DCTN6 LRFN4 ZNF124 SNX13 EDEM1 IFNAR2 FCF1 ARCN1 HMBS NAT1 ZCCHC17 MTF2 PLEK DNASE1L1 ITFG2 ANKRD50 SKP2 POLR3G ARL15 METTL3 GBF1 ANGEL2 BAZ2B SPIN2B ERAP1 NCAPD3 MAPK8 PIK3R2 CNOT11 SYNJ2BP-COX16 REPS2 ABCD3 MAP7 CEP152 APEX2 UBE3A GTF2I PPHLN1 ANKRD33B ARHGEF6 PRXL2C SLC9A6 SENP1 TNRC18 MNAT1 DDX47 ZFYVE26 MEST RUBCNL MFSD8 DHX34 NIPSNAP3B BAHCC1 E2F8 VLDLR BROX GCH1 BTN3A1 STX2 ARFIP1 CHLSN UNKL DHX40 RNF146 TXNRD2 GPRC5C EIF4G1 TRMT11 ZNF595 GSAP IRAG2 DENND5B SLCO4A1 ANKRD10 GPCPD1 ARID2 RGPD8 MZB1 NR2C2 USP30 FAM107B KIF27 MTIF3 C2CD2 ZC3H12D SLC9A1 SQSTM1 CERS6 ATP11B NLRP1 CYTH1 FYN ATP13A3 KLHL18 UHRF2 DOCK10 ILRUN IRF7 HMGXB4 KRCC1 SSR1 ZNF75D IL15RA TMEM62 LEF1 CDK4 GNPTAB PSIP1 ERV3-1 DST NEMF B9D2 UMPS SPAG9 LAMTOR3 SAMSN1 EMC10 SENP5 ADRM1 ATAD2 IFRD1 KIFBP PPM1G ANXA2 PSKH1 PIAS1 GPATCH2L HP C2CD5 RTN4 HELB NFYB POLE2 MBNL1 RFTN1 TBL1X NBPF12 ATXN7L1 TMEM53 PIP4K2C HIRA MED17 ZNF675 ZNF202 PIKFYVE KLC1 CYTH2 ZNF627 OPA1 DNAJC16 SYTL3 TBC1D5 CIAO3 ANKRD28 CMSS1 SRSF4 BANP TMCC2 TEC GAPT SIRPB1 CLASP2 GHRL TOR1AIP1 GAB1 CLK4 ZNF487 TRIM39 BANF1 DENND4C DNM1L OAS1 PANK1 MSL3 HIP1 ACACA LARS2 MEAF6 USP33 SLC6A6 SEPSECS MOSPD1 TBCEL ANXA6 SACM1L WWOX ANKRD44 PUS10 TIAM2 GK PIP5K1A FAM111A AVPI1 INCENP RAB31 NLRP3 SIRAL2 ZNF84 EIF4A3 TXK PPME1 SIK3 MAP3K3 HSPBAP1 AGFG1 GRAMD1C SHCBP1 NRF1 TAL1 ZNF514 RRP8 TCTN3 CCNDBP1 MAPK14 TBCE NUP58 WDR77 GEN1 THRAP3 SLC25A12 RAD51AP1 LIN54 AGER TYW5 ARHGEF11 ZFYVE9 CSF1 ETV3 AGPAT3 ADAM28 BORA ACTR8 RRM2B FUBP1 TSC1 NCAPG2 CASP10 ZFYVE16 ATAT1 BUB1B MBOAT2 ST8SIA4 ARHGAP19 BRD1 KCTD18 GRK3 SMG1 MBTPS1 SESN1 H2BC11 NOTCH2NLA TLK1 TARS2 ZNF804A MAFG IRF9 TRPM7 RAP2A AP1G1 SLC24A1 TSPAN5 MRPS17 RNASEH2B GALNT3 MOK IPCEF1 SMN2 NPIPB4 C1orf52 RHBDD1 MMS22L TKT RRAGB NEK7 CDPF1 CEPT1 SLC36A1 UBP1 ZNF263 PDS5A SFPQ CENPC MAPK12 MICALL2 SLC68A1 SANBR PAAF1 DDX59 PER1 SLC17A5 ALCAM CALML4 NAA25 NBPF8 ANAPC7 BRMS1L EDRF1 SYNRG NKTR TIPE1 PLEC WDR37 BICD1 GPATCH2 LONP2 PIAS2 CCDC138 TRIP12 ARB2A ZNF329 SH2D3C MLX STAU1 ZNRF1 RBPJ SEPTIN11 BLTP1 TAF2 WIPF1 GPATCH11 UHRF1 NT5C2 KCTD20 MCM9 TAOK2 TENT4A DIDO1 NDRG2 INTS13 YEATS2 VRK3 ZNF385C PGBD1 PPP1CB FBXO8 DNAJC27 CASP9 CHUK MAST3 C22orf39 ADCY7 ZNF254 ADIPOR1 GUCY1B1 TMEM273 PBRM1 GRAMD2B CTDP1 KNTC1 ORAI2 RNF103 MDN1 BCAP29 NOL10 DDX50 ZEB1 ZNF212 TBL1XR1 PPAT UNK NICOL1 ELMO1 RBIS ARPC5 GYPB CLEC4E ZBTB49 GOLT1B TET2 YWHAH TUT1 MX1 RNF34 TRIM41 FAR2 OBI1 ABCA1 PAQR3 CRACD ZNF234 M6PR RBM10 ANKRD13C ERAP2 CPLANE2 ACSL1 TNIK CARNMT1 DPY19L4 DMTN DPY19L3 ZNF680 SEPHS1 CFAP210 SPTAN1 INPP5F LIPT1 PAG1 UVSSA BCORL1 SON MPV17 IFNAR2-IL10RB GANC POLR3F GALNT7 ENTPD4 TFPI SPTLC1 RGPD4 SHC1 LUC7L2 NAA30 FRMD3 QSER1 KLF7 DNAJA1 PPM1A PUM2 NIPBL LRRC27 MIGA1 C5AR2 VPS8 ZNF582 ATP11A VPS37B PHC2 XRCC4 SCAPER SLC2A9 ZCCHC10 RPL36 DNAJC13 HDAC4 INPP4B CSF2RB FCER2 PHF7 NEURL4 ELOVL6 DEPDC5 FBXO21 ITGAV RANBP3 BMAL1 STRN3 KCTD9 EIF5 HLCS MAPKAPK5 PRPF40A ATP9B NME6 BRD4 TRIP11 F2R CHD1 ZSCAN30 SLC20A1 MYO5C PWWP2B CAMKMT RPL6 SENP6 FASTKD1 ANKS1A NCBP1 PRAG1 PCMTD1 ALKBH6 USP24 AP1B1 NPTN HPGD TMEM234 IPO11 GTPBP10 PCNX1 ALG11 TULP3 CLIP4 TVP23C-CDRT4 KIFC3 PARG FTO DCAF17 CDK13 TLE4 RNF38 FBXL12 U2AF1 ZNF253 PLA2G6 KDM7A RBM48 SLF1 RBM4B MBOAT1 TTC21B DCUN1D4 WWC3 SREK1 SLC30A5 DESI2 SEC22C TRMO RSBN1L PEX11B TINF2 TBCK ST7L LRRC25 DHRS1 EPC1 SIPA1L3 ANKRD36 MYO18A DCAF6 NAP1L4 LPP ITGA5 ARL1 NNT BLK TDP1 TRIM14 CPM NOL11 C12orf43 ZNF10 FGD4 CTH PAFAH2 CDC16 STAU2 SMIM29 RGPD3 BACH2 BAZ2A MAP2K7 MYH10 COX7A2L TOGARAM1 MVD ZNF808 PANK4 HEATR3 NUP98 PIWIL4 NDFIP1 SLC12A6 MICA CCDC13 DHX36 KIF21B GFM1 USP15 GBP3 CRTC2 ZNF25 ZNF660 MEGF9 IARS1 MAP3K7CL POLK ASXL1 GAS6 TSNARE1 EPG5 FNTB SMN1 UBA3 HECTD3 FAM120AOS ZNF160 ADNP2 FMR1 CD46 FIZ1 INPP1 ZNF429 ATP2C1 CNOT1 MELTF CLCN3 LONRF1 ADIPOR2 MARS1 TLN1 RAD50 HCFC1 HMGCS1 PPP2R5C ATAD2B MPP7 MRPL55 CTCF FMC1-LUC7L2 VPS13A DOCK2 ABLIM1 DIP2A G2E3 BBX FRYL SLC33A1 RPL17 NR2C1 SEPTIN5 ATOSA TPP2 DDX52 SLC35A1 DIABLO EDEM3 AKNA DHRS9 SLC3A2 IGF2BP2 WDR83 TRAPPC9 PARP12 ADAT2 PSMD5 CHRNA7 ZNF780A TMEM131 ZNF451 SENP2 PRDM10 DOP1A CCNL2 FBXW7 KIF16B TOMM40L EXOC2 SH3TC1 MAGED1 ZC3H18 GFM2 STK4 CRIM1 N4BP1 FYB1 RAP1GAP2 NUP210 PCIF1 SDAD1 RERE GMPR2 ARFGEF2 ABL2 IFT88 ARID3A HERC1 STK17B RABGGTB CENPE PHF20 FKBP5 PTPRJ MXD3 C1orf159 B4GALT4 GPR35 PLEKHA5 ZNF616 P2RY14 NGLY1 NFIX ARFGAP1 TMOD1 FBXO46 PPM1K CTBS ALKBH1 COASY PINX1 ROBO3 TLR1 GASK1B PICALM EIF2AK3 REV3L CYSTM1 ARHGAP23 POU2F1 OSCAR CYP2S1 GALNT11 CLN5 TMEM143 CDK11A ZNF107 SMIM24 ZKSCAN5 DNM1 ASCC1 THOC2 ALG10 AK6 MINDY3 BLOC1S6 LYPLAL1 POM121 ZNF333 ULK3 TTC3 MPHOSPH6 CREM EZH2 NHLRC3 DOCK7 ESAM UBC NEMP1 BRWD3 PPP1R12B ANKS3 GDPD5 FAM13B ETV5 CFAP44 CD47 GMCL1 HLA-DQB1 STK38L TUT4 AMBRA1 ZBTB9 B4GALT6 SP140 ASPH FBXL4 DGLUCY AFF2 RIPOR1 SECISBP2 FAM135A AUH TK2 SLX4IP BIRC6 FRS2 FTCDNL1 PPARGC1B RAPGEF2 HNRNPH3 SEMA7A PIAS4 TRMT1L RNF213 ABHD2 TRMT13 SUPT6H COA1 STT3A CASP8 TMEM161B MKNK1 TBC1D13 RABL3 RPS6KA2 GTF2IRD2B PYM1 TAF4B RAP1A HDAC7 APOBEC3B RNF111 EFCAB13 TBC1D31 MTERF4 MAP3K4 SLC67A2 IMMT PRUNE1 DEF8 POLG2 USP10 CDK2AP1 SUPT20H SNX19 GTF2H2C SAP130 ZNF442 ANKRD54 ZNF875 MRTFB SDF2 BCS1L ZZZ3 MMP25 UMODL1 SLC18A2 SLC25A44 C2orf42 MPHOSPH9 NEK3 SYNJ1 PRMT3 CD22 CD55 SEC16A SLC35A3 MX2 USP9Y STON2 IFI44L SCLT1 ARHGEF18 AHI1 TCEAL9 TMEM260 SNX4 RELT UPP1 USP6NL CTR9 PDLIM5 UBOX5 CALHM2 HNMT HUWE1 PPP1R3F TRMT10B MECP2 ZNF69 ZNF141 ZNF776 RAB22A TBC1D1 CLK3 APOL3 KANK2 COL24A1 SOAT1 ZCCHC4 ERCC6 ACSL3 ZNF714 RGS18 SASS6 AK5 CLEC3B KCNQ5 PDCD4 INPP5A RUBCN ZBTB40 ZNF70 FOCAD DMXL1 CTSL NPHP4 TM2D2 ZNF664 PRRC2A MGAM ABCA5 ETV6 SIGLEC12 NDUFB2 MTMR10 GALNT2 NBEAL1 TOP1 TNS1 RNF144B ZRANB3 SGMS2 RAB5B RAB3GAP2 CELF1 PPRC1 ARPP19 IBTK ATF7IP VCPKMT FAM161B SAT2 DENND2D SPSB2 PHACTR4 CASK FLVCR2 SAMD9L EXTL3 CRLF2 MTMR4 ATL2 TTI1 FLVCR1 TMEM181 ZDHHC6 ARAF FXYD6 EGFL7 RAB10 AQR PIGB DCUN1D2 MTSS1 MSANTD4 UBE2Q2 USP42 EIF4G3 DHX57 SNX20 MTRES1 ZNF566 DPH7 NPIPB2 PKD1 RGL4 PDE4D PPP1R16B RBL1 MANBA TIAL1 ADAM17 RIF1 RPGR MRPL33 NF1 SFXN4 SPDL1 HMGB1 COQ10A PTBP2 KLHL8 RASGRP3 SLC25A51 FNBP1L PI4KB UTP18 TMEM38B MLLT10 CEACAM21 TFPT NABP1 PLD1 IFI30 PXK PADI4 WASHC1 MTERF1 ZNF587 SLC9A9 GGCX MYO15B RAB27B AMPD2 GCLM MOB1B TVP23C SUDS3 ATP7A CDC27 RDX SOS2 SAXO6 ARHGAP25 SBF2 NCOA6 GRK5 H2BC5 SULT1B1 KCNAB2 LRRC40 FANCM POFUT3 BAZ1B WDR45B MED23 SMAP2 ZSWIM8 SELENOI BRCA2 UBE4B LMBR1L NDUFAF5 FNDC3A MBP HPS5 TTL TSGA10 MTCP1 SLC38A9 MOSMO EHMT1 MPZL3 TXLNG MRNIP SENP7 USP38 SMARCAD1 TTC17 RBM14 DOP1B ANGPT1 TMEM216 TENT4B RXRB VPS13B PRC1 TBC1D24 HOOK2 APBA2 ST3GAL6 DOT1L ZNF765 SORL1 GPAT3 MAPK9 PID1 ELL2 ZNG1A TCERG1 MGME1 XPNPEP3 CIDEB TANK ADAMTS10 ATP8A1 EFNA4 SMCHD1 ZNF783 CENPN CPNE8 ZNF486 PCNX2 RASGRP1 FOXK2 ATP6V1A PRKACB ZGRF1 HDAC8 RASSF2 BECN1 UNC45A OXCT1 NBN SGK3 NUB1 GALK2 S100A16 TNIP2 SLC39A6 NMNAT1 NUP155 ELF2 CREBBP ESYT2 KIF20A BRCA1 ARHGEF3 RECK FZD6 SLC25A30 ECT2 MYO5A SLMAP MLKL PPP1R7 MAPK7 PDK1 TNRC6B EHMT2 CHST15 PCSK7 ARID4B VAMP4 ATXN7L2 FAM20B PATL1 RBPMS PTPRS PTPRC DENND6A PGAP2 RASA4 REC8 HELLS KDM5D CAST ZNF684 SSH2 TMEM51 DICER1 GRK6 HNRNPL STK16 PABIR3 SPNS1 ETFDH MACF1 BRWD1 SLC43A2 AP2M1 TRMT61B POLR1B ADARB1 PRDM2 TMEM25 CFLAR CHD8 TMX3 SETD4 TRA2A TNKS2 ZBED11 NAA60 HK2 HYCC1 SEC24C UMAD1 VPS16 CHORDC1 UBR5 MSN PFKFB3 CDK19 NKIRAS1 CCM2 ZMYM2 CARD11 CCDC82 L3HYPDH MUC1 ELMOD3 CTC1 ESS2 FXR2 BCL6 CHD2 MIB1 FAM221A RWDD3 LMAN2L UBA6 GLMN KMT2A IQCE MTOR RPP30 SNX27 TRAPPC11 PRKCSH
Column: 41467_2022_35369_MOESM8_ESM.xlsx-Probability_Missing_Signal-Gene
Caption: discovery. First we applied CHESSBOARD to a joint dataset (samples = 1089, LSV = 296**5)**  Supplementary Data 5

Paper: PMC9813260 (part 5 of 5)
